Paper: PMC7939322
Gene lists read by software from the paper's tables and supplementary files (Rummagene). Names were converted to human gene symbols, whatever the organism studied; row order is not kept.

Column: pone.0248259.s011.ods-rs361525_PhenoScanner_eQTL_tsv-exp_gene
Caption: Data on gene expression regulated by the studied SNPs obtained by Pheno Scanner metasearch.(ODS)  Click here for additional data file
Genes (16): IER3, LST1, HLA-DRB5, DXO, HLA-B, SLC44A4, ZBTB12, HLA-C, DDR1, LTA, MRPS18B, FKBPL, MDC1, MICA, MICB, PSORS1C2

Column: pone.0248259.s011.ods-rs1585215_PhenoScanner_eQTL_tsv-exp_gene
Caption: Data on gene expression regulated by the studied SNPs obtained by Pheno Scanner metasearch.(ODS)  Click here for additional data file
Genes (11): CISD2, GHRL, NFKB1, REPS2, FBXW7, MANBA, ODAD4, OPTN, FLVCR1, UBE2D3, ARAP3

Column: pone.0248259.s011.ods-rs1800630_PhenoScanner_eQTL_tsv-exp_gene
Caption: Data on gene expression regulated by the studied SNPs obtained by Pheno Scanner metasearch.(ODS)  Click here for additional data file
Genes (23): MICA, PRRC2A, LY6G5B, LST1, TNXB, AIF1, TUBB, VARS2, LTA, DDAH2, C4A, POU5F1, DDX39B, SLC44A4, MICB, ATP6V1G2, HLA-C, PSG1, TCF19, TNF, CSNK2B, DXO, HLA-DRB5

Column: pone.0248259.s011.ods-rs1800630_PhenoScanner_eQTL_tsv-exp_ensembl
Caption: Data on gene expression regulated by the studied SNPs obtained by Pheno Scanner metasearch.(ODS)  Click here for additional data file
Genes (17): C4A, VARS2, HLA-DRB5, TCF19, PRRC2A, LY6G5B, LTA, ATP6V1G2, DDX39B, MICA, HLA-C, AIF1, POU5F1, TNXB, LST1, MICB, TNF
